Source: Rummagene, which extracts columns of genes from supplementary tables. Genes are given as human symbols even where the study used another organism, and not in the table's order.

Genes (29): AR ESR1 ESRRA NR0B2 NR1D1 NR1D2 NR1H2 NR1H3 NR2F1 NR2F6 NR3C1 NR3C2 NR4A1 NR4A2 NR4A3 NR6A1 NRBF2 NRBP1 PPARD PPARG RARA RARG RORA RORC RXRA RXRB THRA THRB VDR
Column: 41467_2019_12296_MOESM4_ESM.xlsx-Sheet1-Unnamed_1
Caption: for enriched gene sets in the Molecular Signatures Database curated gene set collection (MSigDB C**2**)  Supplementary Data 2

Genes (63): ADAMTS14 ADAMTS2 ADAMTS3 BMP1 COL10A1 COL11A1 COL11A2 COL12A1 COL13A1 COL14A1 COL15A1 COL16A1 COL1A1 COL1A2 COL22A1 COL24A1 COL25A1 COL27A1 COL2A1 COL3A1 COL4A1 COL4A2 COL4A3 COL4A4 COL4A5 COL5A1 COL5A2 COL5A3 COL6A1 COL6A2 COL6A3 COL7A1 COL8A1 COL8A2 COL9A1 COL9A2 COL9A3 COLGALT1 COLGALT2 CRTAP CTSG FURIN MMP11 MMP13 MMP14 MMP15 MMP16 MMP2 MMP3 MMP8 MMP9 P3H2 P3H3 P4HB PCOLCE PCOLCE2 PLOD1 PLOD2 PLOD3 PPIB SERPINH1 TIMP1 TIMP2
Column: 41467_2019_12296_MOESM4_ESM.xlsx-Sheet1-Unnamed_2
Caption: for enriched gene sets in the Molecular Signatures Database curated gene set collection (MSigDB C**2**)  Supplementary Data 2

Genes (50): ADAMTS14 ADAMTS2 ADAMTS3 BMP1 COL10A1 COL11A1 COL11A2 COL12A1 COL13A1 COL14A1 COL15A1 COL16A1 COL1A1 COL1A2 COL22A1 COL24A1 COL25A1 COL27A1 COL2A1 COL3A1 COL4A1 COL4A2 COL4A3 COL4A4 COL4A5 COL5A1 COL5A2 COL5A3 COL6A1 COL6A2 COL6A3 COL7A1 COL8A1 COL8A2 COL9A1 COL9A2 COL9A3 COLGALT1 COLGALT2 CRTAP P3H2 P3H3 P4HB PCOLCE PCOLCE2 PLOD1 PLOD2 PLOD3 PPIB SERPINH1
Column: 41467_2019_12296_MOESM4_ESM.xlsx-Sheet1-Unnamed_3
Caption: for enriched gene sets in the Molecular Signatures Database curated gene set collection (MSigDB C**2**)  Supplementary Data 2

Genes (27): CACNA1G CACNB3 CACNB4 COL1A1 COL1A2 COL2A1 COL3A1 COL4A1 COL4A2 COL4A3 COL4A4 COL4A5 COL5A1 COL5A2 COL6A1 COL6A2 COL6A3 COL9A1 COL9A2 COL9A3 GFRA1 GFRA2 NCAM1 NRTN PRNP ST8SIA2 ST8SIA4
Column: 41467_2019_12296_MOESM4_ESM.xlsx-Sheet1-Unnamed_4
Caption: for enriched gene sets in the Molecular Signatures Database curated gene set collection (MSigDB C**2**)  Supplementary Data 2

Paper: PMC6778199
